Paper: PMC7001319
Source: Rummagene, which extracts columns of genes from supplementary tables. Genes are given as human symbols even where the study used another organism, and not in the table's order.

Column: 12936_2020_Article_3140.nxml--Nucleotide_reference
Caption: Among the 485 samples, 437 were successfully amplified and sequenced (Central Africa:106, East Africa: **2**)  Mutant types observed in the k13 of imported P. falciparum infectionsATCGAATGTCGCACGTTGTATGGCGAGACACATTCTGTGATAGGGTTTAACGCTAAG
Genes (9): AGA DOCK11 GLYAT GUCY2C MPG QPCT SERPINA1 TGM2 UGT8
